Paper: PMC11941442
Gene lists read by software from the paper's tables and supplementary files (Rummagene). Names were converted to human gene symbols, whatever the organism studied; row order is not kept.

Column: cimb-47-00174.nxml-Table_1-Primer
Genes (7): GAPDH, LRRK2, PARK7, PINK1, PRKN, SNCA, TP53
